Source: Rummagene, which extracts columns of genes from supplementary tables. Genes are given as human symbols even where the study used another organism, and not in the table's order.

Genes (34): SETBP1, SF3B1, ZRSR2, EZH2, ZBTB33, CBL, ZNF318, SETD2, TP53, KRAS, ASXL1, BCOR, SMC3, ATM, BCORL1, PPM1D, CUX1, CREBBP, BRCC3, SRCAP, FLT3, TET2, CSF3R, IDH2, U2AF1, SMC1A, STAT3, PTPN11, DNMT3A, SRSF2, IDH1, KDM6A, GNAS, RUNX1
Column: 41467_2018_2858_MOESM6_ESM.xlsx-Sheet1-Unnamed_6
Caption: the competitive fitness of HSCs. Forty lymphoma patients (with 120 detected pheresis variants among **3**)  Supplementary Data 3

Genes (405): ZNF462, GRID1, SETBP1, HKDC1, ZNF22, KANSL1, GRIK2, C16orf82, CAPS2, HSPA4, WT1, STIP1, ERN2, BRCA2, KPNA1, LRRD1, PPP1R3A, LIM2, HMCN1, FBLN7, PRAMEF1, NOL9, CSMD3, EPRS1, SHC1, TRHDE, FOLR2, ADAMTS9, DST, ADCY5, ARFGEF3, MBNL1, TOGARAM1, DCK, SLC9A2, MEF2D, USO1, WIPF3, SEC16B, MTUS2, LAMA5, MEFV, ASXL1, TP53, NHSL1, ARHGEF4, DSCAM, STON1-GTF2A1L, MYH2, GJD2, ATM, CBL, MYH15, NCKAP1L, CIMAP1D, KMT2C, AQP3, CHD5, SUDS3, ZNF80, AP3M1, KDM6A, ARFGAP2, ADGRG7, CBFB, CFAP43, DOCK9, CACNA1E, AMELX, TMEM254, PTPRN, FSTL5, GPRASP2, COL6A2, PRPF8, SPEG, PTPN11, HOXC9, KCNK13, CEBPA, COPS9, RUNX1, KRT35, DLG4, MCMBP, PIEZO2, EXTL1, PKHD1, TPK1, PKD2, INTS9, CACNA2D3, ZNF318, OR4K5, PLXNA4, ZC3H18, CSF3R, NXF1, DCHS2, DEFB131A, PPM1D, FRAS1, LOXL2, NALCN, SBF1, CYP17A1, GPRASP1, MYO5B, FREM2, PARP4, TECPR2, PLAGL2, ZNF483, MEX3C, GPRC5B, OTOF, MIER2, TSTD3P, ZNF142, DNMT3A, GNAS, PHIP, COLGALT2, IL13RA2, RIMBP2, BCORL1, CSMD1, KRAS, PROM2, PARP8, PLBD1, SLAMF1, NRXN3, FRY, CD79A, KRT79, PLEKHG3, DNMT3B, GALNT12, MFN1, SI, CTNNA3, CCT2, SRSF2, VWA5B2, HERC4, FRYL, NPM1, UGT2B10, TUBGCP6, GALNT6, ZNF337, NR1H2, CNTN5, CADPS, CDK9, RIPOR1, NR1H3, PHF6, BCOR, BPIFB4, PCDH15, NTF3, SATL1, DOK4, THSD7A, RUNX1T1, FBN3, MUC5B, FAM47C, MUC16, IL17RD, USP34, DNAH8, ARHGEF33, AIRE, ZIC4, WNK2, EZH2, SFRP2, VTCN1, NCKAP5, ATG12, STEAP4, PRPF4, COBL, RICTOR, ANK2, BUD23, SHARPIN, FAM20A, IDH2, LRP1B, TBX5, DMXL1, KCNA4, HUWE1, AFAP1L1, NECAB2, STXBP2, HECTD2, ATP7B, SEMA6D, KIF2B, EED, MARK2, XIRP1, GYG2, SKP2, ADGRG4, RYR3, ADGRV1, TTBK1, SASH1, CEP85, SELENOO, PCDH18, JADE3, MYC, TYW1B, SNAP25, OTOG, BCAS3, SF3B1, KRT83, FBRSL1, GRK2, NMRK2, FAM47A, IRAK4, BTAF1, PCDHA11, CMYA5, CFAP46, UPK1B, ATP2B3, MSH6, TATDN3, RPN1, BSN, VCAN, ABCG8, DOCK4, OR2J1, KRTAP19-5, CDK12, JPH1, ECH1, USP36, STAG2, SMC1A, SRCAP, VSIG4, KDR, PAIP2, SPEN, MTUS1, FBXO27, STRIP2, COG5, SMARCD2, FAM186A, GATA2, ZFYVE26, C6orf62, GNB1, SLC5A7, SYNDIG1, SMC3, RIMS1, RYR1, ULK1, LINGO1, GRIN2B, ZNF770, PINLYP, MEGF8, TMEM200C, ETV6, SCN3A, LAMA3, NHSL3, TOM1L2, GRIK4, AHNAK, MAST1, POLQ, CHEK2, TSPAN14, KCNH5, PAPOLB, TCHH, MYO1C, GALNT18, DNAH5, DNAH9, TBC1D9B, OR52R1, LYST, IFT80, BOD1L1, TMEM245, EPHA6, ZFP92, ING5, IDH1, ASB14, FMN2, PRX, PCDHA2, IQCN, DNAH6, FGF5, ANP32D, ZNF687, DYSF, ATAD3A, FBF1, GBP4, FREM1, BRINP3, SLIT1, ABCA12, CPNE8, MICAL2, PSG9, GLP2R, AMOT, STIMATE-MUSTN1, MAD1L1, COPA, USP9X, UROS, ZFHX3, NRAS, UNC13A, DIP2A, CELSR3, GH1, IL22RA1, GRIA1, SLC5A8, RNF213, CTTNBP2, KCNT1, SACS, AHNAK2, NF1, CLASRP, U2AF1, FLT3, SIN3A, ATG9B, EHBP1L1, CENPF, SCIN, OGT, P2RX2, WDR24, PKHD1L1, TPM2, FABP4, SPTB, PCDHB13, KCNJ6, FLOT2, SCN10A, MAP1A, MED12, DCLRE1A, PARD3, NOTCH1, MYH4, FCGBP, MAMLD1, PLCE1, DNAJC27, KCNQ2, DNAI1, PCDHA6, APOB, BBS12, CACNA1B, INSYN1, USP26, CTDNEP1, LIPI, PCSK2, PTCH1, GJC1, GPNMB, NAV1, TET2, CELSR1, EPHA10, MAP1B, PTPN13, VILL, FBXO41, ZDHHC2, COL11A2, FMO3, AQP2, EPPK1, STMN1
Column: 41467_2018_2858_MOESM8_ESM.xlsx-TAML-TMDS-Unnamed_8
Caption: As in previous reports24,2**5**  Supplementary Data 5

Genes (40): ATM, SETBP1, FLT3, ZRSR2, BCORL1, SRCAP, ASXL1, EZH2, CUX1, SF3B1, KRAS, PPM1D, DNMT3A, BRCC3, PHF6, RUNX1, KDM6A, SF1, SMC1A, MYD88, STAG2, TET2, ZBTB33, CBL, IDH2, SETD2, GNAS, STAT3, ZNF318, JAK2, CREBBP, U2AF1, SRSF2, TP53, GNB1, CSF3R, SMC3, PTPN11, IDH1, BCOR
Column: 41467_2018_2858_MOESM5_ESM.xlsx-Sheet1-Unnamed_12
Caption: grouped together. We sequenced 46 genes associated with clonal hematopoiesis or AML/MDS (Supplementary Table **2**)  Supplementary Data 2

Paper: PMC5792556
